Paper: PMC5983255
Gene lists read by software from the paper's tables and supplementary files (Rummagene). Names were converted to human gene symbols, whatever the organism studied; row order is not kept.

Column: toxins-10-00199.nxml--Unnamed_0
Caption: The top-regulated genes are listed in **Table 1**  Top-20 up- and down-regulated genes in the DON and the DON + S. cerevisiae boulardii conditions of the microarray experimentAdjusted p Value6.27 × 10−13IL-22PTGS2IL-1αCCL20NOR-1CXCL2IL8ARX 10GPRDM1FOSL1GADD45GCCR7PLK2GADD45AATF3RND1HAMP0.0323898ACTA1TPM2TPM1MYL9LIMS2MYLKC1QTNF3SPOCK3BTCHAND1FLNATMX 10FF2CPXM2DNAJA4PRUNX 102SMARCD3FHL1CATP2B4
Genes (34): ACTB ADAMTS1 AREG ASPN BPI BTC C1QTNF3 CCL20 CCR7 CD274 CNMD CSF2 CXCL12 CXCL2 CYP4F2 DSTN FOSL1 GADD45G HAMP HAND1 IFRD1 IL22 ITGB1BP2 LYZ MATN2 OGN PDLIM3 PLK2 PRDM1 PTGS2 RRAD RYR2 SMPX TMEFF2

Column: toxins-10-00199.nxml--Unnamed_3
Genes (29): ACTA1 ATF3 ATP2B4 BTC C1QTNF3 CCL20 CCR7 CPXM2 CXCL2 CXCL8 DNAJA4 FLNA FOSL1 GADD45A GADD45G HAMP HAND1 IL22 LIMS2 MYL9 MYLK PLK2 PRDM1 PTGS2 RND1 SMARCD3 SPOCK3 TPM1 TPM2
